Source: Rummagene, which extracts columns of genes from supplementary tables. Genes are given as human symbols even where the study used another organism, and not in the table's order.

Genes (113): ACE, ADORA1, ADORA2A, ADRA1A, ADRA1B, ADRA1D, ADRA2A, ADRA2B, ADRA2C, ADRB1, ADRB2, ADRB3, AGTR1, AGTR2, AHR, ATP1A1, BDKRB1, CA1, CA12, CA13, CA14, CA2, CA3, CA4, CA5A, CA5B, CA6, CA7, CA9, CACNA1A, CACNA1B, CACNA1C, CACNA1D, CACNA1F, CACNA1G, CACNA1H, CACNA1I, CACNA1S, CACNA2D1, CACNA2D2, CACNA2D3, CACNB1, CACNB2, CACNB3, CACNB4, CACNG1, CALM1, CHRM1, CHRM2, CHRM3, CHRM4, CHRM5, CPT1A, CPT2, FXYD2, GABRA1, GABRA2, GABRA3, GABRA4, GABRA5, GABRA6, GABRB1, GABRB2, GABRB3, GABRD, GABRE, GABRG1, GABRG2, GABRG3, GABRP, GABRQ, GJA1, HIF1A, HTR1A, HTR1B, JUN, KCND3, KCNH2, KCNJ11, KCNJ2, KCNJ4, KCNMA1, LTA4H, MMP2, MMP9, MYLK2, NDUFC2, NOS2, NOS3, NPPB, NR1I2, NR3C2, PDE1A, PDE1B, PDE4B, PPARG, REN, SCNN1A, SCNN1B, SCNN1D, SCNN1G, SELE, SFRP4, SLC12A1, SLC12A2, SLC12A3, SLC6A4, SMPD1, SOD1, TNNC1, TNNC2, VCAM1, VEGFA
Column: DataSheet1.xlsx-Table_S1-Unnamed_4; DataSheet1.xlsx-Table_S1-Unnamed_5
Caption: Click here for additional data file

Genes (67): ACE, ADORA1, ADORA2A, ADRA1A, ADRA1B, ADRA1D, ADRB1, ADRB2, ADRB3, AGTR1, ATP1A1, CA1, CA13, CA14, CA2, CA3, CA4, CA5A, CA5B, CA6, CA7, CA9, CACNA1A, CACNA1B, CACNA1C, CACNA1D, CACNA1F, CACNA1G, CACNA1H, CACNA1I, CACNA1S, CACNA2D1, CACNA2D2, CACNB1, CACNB2, CACNB3, CACNB4, CACNG1, CPT1A, CPT2, FXYD2, GABRA1, GABRA2, GABRA3, GABRA4, GABRA5, GABRA6, GABRB1, GABRB2, GABRB3, GABRD, GABRE, GABRG1, GABRG2, GABRG3, GABRP, GABRQ, HTR1A, KCNH2, KCNMA1, PPARG, SCNN1A, SCNN1B, SCNN1G, SLC12A1, SLC12A2, SLC12A3
Column: DataSheet1.xlsx-Table_S2-Unnamed_1; DataSheet1.xlsx-Table_S3-Unnamed_2
Caption: Click here for additional data file

Genes (35): ACE, ADORA1, ADRA1B, ADRB1, ADRB2, AGTR1, ATP1A1, CA14, CA3, CA4, CA5A, CA7, CA9, CACNA1B, CACNA1C, CACNA1D, CACNA1G, CACNA1H, CACNA1I, CACNA2D2, CACNB2, CACNB3, CACNB4, CPT1A, GABRA2, GABRD, GABRG1, HTR1A, KCNH2, PPARG, SCNN1A, SCNN1B, SLC12A1, SLC12A2, SLC12A3
Column: DataSheet1.xlsx-Table_S8-Unnamed_1; DataSheet1.xlsx-Table_S12-Unnamed_1; DataSheet1.xlsx-Table_S15-Effects_of_single_antihypertensive_drug_targets_on_PD_AAO
Caption: Click here for additional data file

Genes (36): ACE, ADORA1, ADRA1B, ADRB1, ADRB2, AGTR1, ATP1A1, CA14, CA3, CA4, CA5A, CA7, CA9, CACNA1B, CACNA1C, CACNA1D, CACNA1G, CACNA1H, CACNA1I, CACNA2D2, CACNB2, CACNB3, CACNB4, CPT1A, GABRA2, GABRB1, GABRD, GABRG1, HTR1A, KCNH2, PPARG, SCNN1A, SCNN1B, SLC12A1, SLC12A2, SLC12A3
Column: DataSheet1.xlsx-Table_S11-Effects_of_single_antihypertensive_drug_targets_on_PD_risk
Caption: Click here for additional data file

Paper: PMC9995445
